Gene lists read by software from the paper's tables and supplementary files (Rummagene). Names were converted to human gene symbols, whatever the organism studied; row order is not kept.

Genes (8): GCKR HSD17B13 PBX4 PNPLA3 SPATA31H1 SUGP1 TM6SF2 ZNF512
Column: 12916_2023_3136_MOESM1_ESM.docx-2-Gene
Caption: NAFLD-associated single nucleotide polymorphisms (SNPs) identified in a previous GWAS study of European ancestry [**1**]  Additional file 1: Text S1. Lifestyle index construction. Text S2. Air pollution estimates. Text S3. Sensitivity analyses. Table S1. Summary results of 10 SNPs associated with NAFLD from the study of Quentin et al., 2020. Table S2. Association between PRS and NAFLD incidence. Table S3. People excluded with relevant diseases at/before baseline. Table S4. Information on the UK Biobank columns and field ID used in the current study. Table S5. Demographic comparison of study population and UK Biobank full sample. Table S6. Associations between telomere length, each confounder and NAFLD. Table S7. Sensitivity analysis: after excluding participants with missing data on covariates. Table S8. Sensitivity analysis: after excluding participants diagnosed with NAFLD within the first2-years of follow-up. Table S9. Sensitivity analysis: further adjusted for education and income. Table S10. Sensitivity analysis: further adjusted for alcohol intake frequency. Table S11. Sensitivity analysis: further adjusted for history of cancer and vascular/heart problems. Table S12. Sensitivity analysis: added data on primary care. Table S13. Associations of telomere length with PDFF and PDFF-defined NAFLD. Table S14. Additive and multiplicative interactions between telomere length and other risk factors on NAFLD incidence

Paper: PMC10634180
